Paper: PMC9479339
Source: Rummagene, which extracts columns of genes from supplementary tables. Genes are given as human symbols even where the study used another organism, and not in the table's order.

Column: fgene-13-919857.nxml--Autophagy_genes
Caption: (0.0555 × LINC00941) + (0.3039 × ABALON) + (0.0049 × AL161431.1) (p < 0.05; **Table 2**)  Correlation between autophagy genes and lncRNAs in NSCLCBIRC5GABARAPL2ATG16L2CTSDNLRC4ITGB1HDAC6MAPK8IP1PEX14ITGB4ATG12ATG2BATG7BCL2L1BIRC6EIF2AK2GOPCKIF5BMAPK8MTORNAF1PIK3C3PTENRPS6KB1WDFY3IL24
Genes (26): ITGB4 BCL2L1 ATG12 RPS6KB1 ATG2B EIF2AK2 PIK3C3 GOPC GABARAPL2 BIRC6 PTEN BIRC5 WDFY3 ITGB1 NAF1 MAPK8IP1 PEX14 ATG7 IL24 KIF5B MAPK8 CTSD HDAC6 NLRC4 MTOR ATG16L2
